Paper: PMC8184405
Gene lists read by software from the paper's tables and supplementary files (Rummagene). Names were converted to human gene symbols, whatever the organism studied; row order is not kept.

Column: main.pdf-6-Challenges; main.pdf-7-Challenges; main.pdf-8-Challenges; main.pdf-9-Challenges
Genes (10): C12orf57, C2, C3, C4A, C5, C6, C7, C9, PLAC8, SUPT20H

Column: main.pdf-11-Challenges
Genes (7): C12orf57, C5, C6, C7, C9, PLAC8, SUPT20H
